Source: Rummagene, which extracts columns of genes from supplementary tables. Genes are given as human symbols even where the study used another organism, and not in the table's order.

Genes (213): SCO1, ACTR5, ARMH4, FAM234B, GPR173, MTHFD1, JKAMP, TAMALIN, TGFBR3L, ZNF584, FAM156A, PNPO, ZFP91, NDEL1, RAI2, PDXDC1, ASB2, JPT1, TMEM229B, ZDHHC22, AMFR, SIRPA, CTXN2, NPTN, HSPA8, NMT1, ZNF772, KCNJ14, TXNRD1, MRM3, ZNF714, DHPS, TMPRSS9, TAOK3, ADORA2A, STOML1, CDC6, SULT1A4, SPTBN4, MFSD12, RCVRN, CBFA2T3, USP7, DTWD1, PPHLN1, XRCC1, NTHL1, ZNF569, LHB, RFC5, RBM11, GAREM1, NF1, THAP10, BRCC3, CELF5, DYRK1A, PABPC1L2A, PARN, COL2A1, PARP2, PDCD7, GTPBP3, BEX1, HS6ST3, ANKRD29, HTR2C, PALM, SGSH, MAST3, SLC39A6, ZNF554, TTC39C, GAS7, GLB1L3, GLRA2, CCNDBP1, DGCR2, TLE6, ANKRD24, PDXP, FITM2, NUP50, FMN1, DDA1, PRICKLE1, TLCD3B, RNF128, B4GALT6, JHY, FZR1, MARCHF9, NMRK2, PTPRT, KRT8, MCTS2, GIT1, BEAN1, SRC, TIPE1, SLC37A1, SNPH, SULF2, DEPDC5, DUSP3, TRMT6, SENP8, CYP1A1, BUB1B, PSMD3, BCAT1, EIF2AK4, DUOX2, SLC25A14, RPS6KA3, KLHL33, ZNF610, TRPC5, ADARB1, GRIP1, NOP9, HYOU1, ZNF410, HOMER3, TMC2, ZNF324B, SPATA2L, GVQW3, KCNN1, REPS2, SIM2, CATSPERG, L3MBTL1, KCTD1, KCNH6, SLC35E1, SERGEF, SLC37A4, NLK, REXO5, LRFN5, CES5A, BICDL1, SRRM4, SACK1D, GRK3, MGAT5B, EPN3, SHANK3, LOC102724594, ZNF213, CLCN5, RAC3, FAM110A, DGKH, ZNF671, SH3KBP1, PTPRR, KCNN4, BLOC1S3, MED6, THOC5, TUBGCP4, ALG11, CNTNAP1, EIF5, TMEM132C, HECTD4, JPH4, ICAM5, MMD, CA4, IL17RA, CTU2, SPPL3, ADNP2, BMERB1, MLST8, FAM219B, UNKL, PIGQ, EPOP, CACNA1F, TMEM179, CHAC1, FAM171A2, MCHR1, RHOV, CHP2, ZNF519, FBXW9, ZC3H12B, SCARF2, ZNF208, CCNE1, SCML2, UTP4, TLE5, DRG1, CACNB1, XRRA1, PRR14L, ZNF574, TMX4, TERF2, CARM1, BAIAP2L2, PRR36, MAP1LC3A, TBC1D24, PORCN, GPR176, HUNK
Column: elife-70779-fig8-data2.xlsx-Raw_enrichment_results-Unnamed_952
Caption: of the adjusted p-value of each term. See also Figure 8—source data 1 and **Figure 8—source data 2**  Enrichment results of the genes in the consensus module (colored ‘turquoise’)

Genes (217): TLE5, CELF6, ZNF556, TOP1, ATP6V0C, GSG1, MAPK3, C12orf43, SEPTIN5, DUT, CACNA1G, ZBTB25, BUB1B, LMAN1L, FGD1, PGP, NNAT, APPBP2, SHD, RAI2, SLC16A2, TSHZ3, SGSM1, NOG, KLHL33, PJA1, ZNF132, PKNOX1, ESCO1, EID3, PDXDC1, CCDC47, CDT1, SLC25A17, DEPDC5, HAPSTR1, MAST3, NOL4, KLHL13, TRHDE, NIP7, TPX2, NOB1, CCDC86, SUGP2, MSL1, KCNB1, RPH3A, TMEM184B, SCAF1, NRIP1, PTCHD1, B3GAT1, MED26, FANCM, NUP93, EIF4ENIF1, KNSTRN, PTPRT, RAB40C, HSPA8, ZNF493, CRYM, CEP170B, CYTH2, TK1, MEIOC, OXGR1, GNA11, VPS18, MISP, FANCA, HLCS, NR4A1, CABP7, FZR1, CAPN5, NYNRIN, SPC24, CYP1A1, KRAS, ZSCAN29, VSTM2B, RHOT1, GNG7, ZNF528, YIPF2, CLTRN, OR1F1, LYPD5, L3MBTL1, GNAO1, TMEM74B, TCEAL1, RRN3, TMEM97, NEU3, DDX24, LTBP4, NF1, HS6ST2, FDX2, PRICKLE1, ARG2, PDHA1, ACR, DACT1, NFE2L1, HYOU1, FBXW9, LZTS3, GTPBP3, PKD1, RAB35, MPP3, CNKSR2, CARMIL3, C2CD4C, SNAPC2, MFSD12, CHP1, PUS7L, CERK, PIP5K1C, KLHL22, EBP, TMEM63C, ZNF285, CLCN7, GABPB1, TTC39C, PIK3R2, ZNF324, ZNF416, KRT17, EIF2AK4, NPIPB12, CD276, CDKL5, PTGES3L, PLCB1, MARK4, RTN1, PCBP3, CABYR, CKAP2, URB1, WSB2, TMEM132D, TTC9, PCP4, CLCN5, MAGED2, ZNF526, GALR3, SCAMP5, ZNF778, ABCC1, GGT7, SCO1, MAP2K4, STAC2, CIT, BMP2, CHRM5, CLMP, TIMM22, MOCOS, SIRPA, DUS1L, UNC119, CMTM4, TMEM121B, AFG2B, TGFBR3L, TNPO2, PFKM, PARP6, GGA3, RBM11, TRMT61A, CMTM1, PIP4P1, PPIP5K1, ACBD4, GGN, MAP2K1, NUDT10, PRPS1, SUDS3, MYH10, PRKCB, YWHAH, UNC13A, ADPRM, EEF2, TINCR, ZSCAN1, PLCXD1, TMLHE, PIP4K2B, AKAP11, CYP27B1, PKIG, CDH2, MYRFL, VPS11, IQSEC2, NOP56, LDHC, RIMS4, KRT18, FAM161B, GAREM1, SLC26A11, GNB1L, SEZ6L
Column: elife-70779-fig8-data2.xlsx-Raw_enrichment_results-Unnamed_953
Caption: of the adjusted p-value of each term. See also Figure 8—source data 1 and **Figure 8—source data 2**  Enrichment results of the genes in the consensus module (colored ‘turquoise’)

Genes (216): AP1S2, MATK, NOMO3, ZNF208, SYNJ1, KRT86, ABR, FZR1, MAP3K9, FASN, ZIK1, MMP17, PGS1, PIP5K1C, ZNF57, UNC13A, PTPRA, TIMM29, HPRT1, ZNF329, AHNAK2, CA7, PAK5, COPS2, PIGS, ZNF48, ZNF180, ZBTB45, ZFY, ZNF229, GNA11, ZP1, GRB2, NUDT10, MAPK8IP3, SLC38A6, GRAMD1B, TSC22D3, C17orf75, AKAP5, PRDM15, RAP2A, DCAF11, CPLX3, NUMBL, FHOD3, KCNJ4, TBC1D25, ENOX1, MOV10L1, PEX26, ZBTB7A, AMFR, WDR44, RNPS1, TOM1, MAPRE2, FBXL20, B4GALT6, ZNF324B, UBE2Z, CPNE7, VSTM2L, CABYR, SLC30A4, PTGIS, SPTY2D1, ADPRM, YWHAH, RIMS4, SCML2, ZNF263, MPP2, TUBGCP4, TAF4B, ANKRD27, SUGT1, EEF2K, MDGA2, BCAS3, NUDT11, CLMP, COL6A1, CTXN1, GRIN2A, SPRED3, CA10, PGRMC1, GNB1L, PAFAH1B3, FOSB, BAG5, ENDOV, SRSF6, PRMT1, TRO, RIT2, PIP4P1, DYRK1A, TPBGL, ELAC2, MAZ, YWHAB, PPP4R4, COQ6, SRRM4, RCVRN, RMC1, FKBP1A, SAFB, METTL1, LASP1, DBF4B, RAB3D, FBXO22, PRR14L, PGBD4, DISP2, ZNF778, EIF3L, NOPCHAP1, ST13, KLHL34, RDH11, RTL10, ASMTL, SIPA1L3, FSD1, STXBP6, SNAPC2, TAOK3, RAPGEFL1, GDAP1L1, INSYN1, DAAM1, ASB8, ZDHHC15, SH3KBP1, STK35, PDE4C, TM7SF3, ASXL3, RRN3, RRAD, KCNMB4, TMX4, TMEM117, AZU1, C19orf12, SPRYD3, NGB, XKR7, ZNF219, PUS7L, U2AF1, PTPRT, RHBDL1, DMXL2, ARL2BP, NPIPA5, RTF1, HEXIM1, CKMT1B, PDE4A, CHAC1, RAB9B, CELF4, DGKE, PI4KA, GRK3, GRIN2B, PAK1, FLYWCH1, GSS, VMA12, FGD1, RNF215, LRRC37B, HPS4, SPIRE2, RAB26, PIK3R2, USP25, MAP1S, TJP3, ZKSCAN2, BAHD1, ZNF554, ACOT9, TERF2, SHC2, KCNC2, NONO, ZNF534, RUNDC1, PLCXD1, AAGAB, ARIH1, HAP1, BICDL1, CHODL, DDA1, DPAGT1, COX10, LRRC37A3, IQSEC3, PDHA1, RTBDN, CAMKK2, EXOSC6, DTX1, DDRGK1, NPTX1, ARMC6, SIRT4, SPHK2
Column: elife-70779-fig8-data2.xlsx-Raw_enrichment_results-Unnamed_954
Caption: of the adjusted p-value of each term. See also Figure 8—source data 1 and **Figure 8—source data 2**  Enrichment results of the genes in the consensus module (colored ‘turquoise’)

Genes (213): ACLY, C12orf75, EXOSC6, TDRD12, DPF1, MAP2K4, RANGAP1, RHBDL3, CPNE7, CDC50B, GALR2, CIT, TM9SF4, ADAMTS5, JAG2, SETBP1, SPTB, MAGEE1, SERP2, HSD11B1L, RASD2, R3HDM4, ARVCF, PSMD11, PWWP3B, NUDT21, SUPT16H, LSM12, SH3KBP1, AARS1, RGS6, IFNAR1, KCNN1, NPTX1, PLPPR2, KCTD1, STRC, TUNAR, PLCB1, KCNG1, ZNF286A, TFF3, DDX3Y, CCDC184, ITPKA, TMEM266, FAM156A, NMRK2, L3MBTL1, ZNF544, EIF2S3, AVP, CREB3L3, DNAAF2, GALK2, FMNL1, SYN3, PHOSPHO1, ANKRD29, TUBA8, FAHD1, FAM222B, PABIR2, HS3ST4, TMEM117, ZNF324, EIF1AX, TOMM40, IGSF22, TTPAL, COX10, PPP1R13B, CHP1, C20orf203, ACTN1, MN1, JOSD1, ULK1, SLC12A6, ACOT9, VAT1, NKRF, TIMP2, NUDT11, GTPBP3, TLE6, PVR, NEUROD2, SLC16A2, KDM2B, LASP1NB, SCN3B, KCNJ4, CDKL5, RYR1, FZR1, SARM1, SLC9A5, RAB3A, DENND6B, BBS4, C2CD2L, IGFBP6, CELF4, INO80C, PDXK, WIPF2, RRAD, ERC1, RTL10, CRTC1, CTXN2, SLC39A6, SEZ6L, ADAMTS10, SMARCA4, ULK3, SNAP29, KRT8, DDX54, DBP, ZCCHC12, COCH, CHODL, MAST1, ARSL, RPTOR, MATK, DNAAF9, YWHAH, KNSTRN, TGM1, TIGD7, NOP56, JKAMP, CPT1C, PRPF19, ATP23, FBXL16, CASKIN1, HCN2, FOXK2, CFAP119, PRR19, LIN52, VSTM2B, PTPRR, MED21, USP51, C15orf61, CCDC32, SUDS3, ARK2N, COX11, RTN2, RGS9, OSBPL8, TTI1, SEC14L4, ZNF521, STOML1, PAK3, ZNF57, SPATA2L, TLK2, MFSD12, PCP4, ATF7IP2, ASMTL, ANKEF1, KLHL35, YWHAB, ADAM11, SPATC1L, CDR2, ABCA3, CCNE1, IPO5, MAGEH1, SYAP1, ZFR2, SIRPB1, MAP1S, ZNF28, AQP11, CNMD, TOMM34, CDIPT, CDKN2D, ZNF154, EGLN2, H4C16, GRAMD1B, CX3CL1, GATC, CTXN1, SLC43A2, SLC35A2, NRSN2, SIRT4, AHSA1, TP53BP1, KREMEN2, AKAP1, NELL2, BMERB1, LYSMD2, ASXL3, MPND, MMP24OS, SLC25A42, ZNF219, TCF25
Column: elife-70779-fig8-data2.xlsx-Raw_enrichment_results-Unnamed_955
Caption: of the adjusted p-value of each term. See also Figure 8—source data 1 and **Figure 8—source data 2**  Enrichment results of the genes in the consensus module (colored ‘turquoise’)

Genes (214): JOSD1, ATCAY, KANSL2, SLC35E4, ZNF584, PUS1, ELAVL1, ATP9A, ARVCF, P2RX6, DUSP3, KCNS1, NRXN3, TTC39C, MYG1, RBBP7, C20orf203, LARGE1, STK24, TMEM132A, PCNT, NRGN, ASPHD2, NUAK1, CKMT1A, ARK2N, NUDT14, PIM2, PDYN, H2AJ, SRRM4, BORCS8, ELAVL3, OR2C1, SRXN1, EIF2S3, ZNF587B, PDHA1, LONP1, CCNF, NOL4, CAPN12, UTY, TSHZ3, MFSD12, MC1R, ELAC2, RPS6KA3, ISLR2, PDE4C, UNC13A, NELL2, ST3GAL2, GPX2, BICDL1, GALNT16, RNF157, EIF1AX, EPX, FAM219B, FOXRED2, SPINT2, SNAP25, TTC19, HOMER3, SLC16A7, CLPTM1, CABP1, IL13RA2, PKMYT1, MTMR4, NXPH3, GATD3, RTF1, RITA1, PPM1F, PCDH8, RTN1, RAB40B, KLHDC2, ACTR5, TEKT5, CYB561, GDAP1L1, RNF113A, SLC38A1, RHOF, SPC24, XBP1, TLE5, GNG13, NAV3, HCN4, SCN3B, ZNF77, NCAM2, MAGED1, TMOD2, SYNDIG1L, RAB2B, FGD1, G6PC3, C19orf12, RFPL2, EFTUD2, BAIAP2, CDH2, ASMT, SYT16, PKIG, GEMIN7, DNAJC28, ZBTB45, CDK5R1, GATC, MAP3K14, FSD1, FANCA, USP51, CANT1, RWDD2B, FAAP24, PIP5K1C, RLIM, EEF2, ZNF468, ZNF559-ZNF177, PAK5, KDM8, NOP9, DCAF4, MLST8, MMP24, ARHGAP44, TAF4B, SUPT16H, TMEM191B, LZTS3, FLOT2, ATRN, MOCOS, KCTD14, PLXDC1, AARS1, MAST3, GDPD5, STRN3, UBXN6, KCTD13, ATP6V0A1, CACNG5, STS, FARSA, OPA3, LINGO1, CIAPIN1, C17orf75, SYNGR3, UBQLN2, GNRH2, MAP1A, DNMT3B, TAB3, PPP6R2, OGFOD1, KRT18, PTPN5, RPUSD2, INSL3, LTK, PRDM15, ST8SIA5, DTWD1, KISS1R, HS3ST3B1, UNC119, RTL8B, AP2A1, LPCAT4, ABCC1, FBXL19, TOX2, POLRMT, LRRC36, KCTD4, TDRD9, CALR, TOMM34, CES4A, NPTXR, BAHD1, RNF128, FAABTP, PGAP3, WNT5B, NPIPA9, SPATA2L, CARM1, HINFP, HLF, PGK1, TEF, FUT1, RPA1, CYP2A6, CDC6, SLC37A1, TMEM145, BMAL2, C14orf132, MAP2K5, PGRMC1, DUT, HS3ST2
Column: elife-70779-fig8-data2.xlsx-Raw_enrichment_results-Unnamed_956
Caption: of the adjusted p-value of each term. See also Figure 8—source data 1 and **Figure 8—source data 2**  Enrichment results of the genes in the consensus module (colored ‘turquoise’)

Genes (213): PIK3R2, ZNF653, CD6, SH3KBP1, GDAP1L1, RAB2B, RAD51, PGP, DRICH1, ARL2BP, ADISSP, SKOR1, TSPOAP1, DNMT3B, PDK3, MAP1S, TOM1, PCCA, TFF3, PIGS, CRHR1, MMD, GSKIP, RAB3D, ZNF845, LZTS3, CACNB3, MAPRE2, ZCCHC3, WBP11, ZBTB7A, PSMD3, WDR88, NKRF, ZNF174, TOX4, AMIGO2, ERICH6B, ZFP64, ATF5, SCRT2, ANKRD27, RPP25, TLE6, OLFM4, ZNF830, TANGO2, CCT8, MLLT1, HSD11B2, ELAC2, HDHD2, CDKL1, ATP1A3, FRMPD3, DDRGK1, KLHL13, STX1B, KCTD1, USP31, CATSPERG, CYP1A1, GEMIN7, DNAL4, MAGEH1, PIP5K1C, WFDC2, ISM1, TTPAL, LTBP2, SHROOM2, ST3GAL2, SPAG4, FHOD3, GART, CACNB1, KRT23, SLC39A9, SLC38A1, NTHL1, MTHFD1, FBXL14, KLHL34, CACNG2, MAPK6, UBXN6, SPIN2B, NCAN, YIPF2, CALCOCO1, ASPG, DGCR6, SIX4, MEGF8, COASY, NOMO3, NMT1, SPIRE2, ZSCAN1, SLC9A5, BCL7A, FANCA, KREMEN1, RTL8C, ZNF132, DESI1, NHS, ANKEF1, CBX6, GSG1L, SYT1, KCNN1, SPOP, NEXMIF, MPP3, RAB35, SPIN3, GNA11, CACNA1H, PVALEF, HDAC5, PPP1R37, SEL1L, ACE, TVP23A, ITPKA, GALNT9, FGF22, SACK1D, OSBP2, SLC7A4, DMWD, CTSA, TBCD, ADAMTS10, DPH1, SSBP4, TM9SF2, CABP1, RPS6KA6, AP4S1, SLC27A2, PSMD11, KCNK15, MAGED4B, NYNRIN, CCDC32, MAP6, B4GALT6, TEDC2, SEMA6B, TULP2, MN1, ARK2C, RAD23A, WDR4, RAB15, HNRNPL, TAFA2, COX10, ST8SIA5, WDR76, MAP1LC3A, PLBD2, SYN3, NPTN, CCNE1, RPAP1, CACNG4, CLDN6, CIT, RHOXF1, PIN1, SPRYD3, PRPSAP1, OTUD5, ABCG4, TRHDE, THRSP, RBFOX3, STK35, CNKSR2, COPS2, DNAJA4, POLR3B, TRIM37, BTBD6, ZDHHC13, CABYR, IL17RA, UNC119B, NRGN, DOK4, DOC2A, BORCS8, CENPV, IL34, AIRE, SEZ6, TUBB3, ZFYVE1, PKNOX2, ZNF286A, GJD2, MATK, EEF2, APP, POLR2E, LANCL3, PPIP5K1, NPIPA7, MAPK8IP2, KLHL42
Column: elife-70779-fig8-data2.xlsx-Raw_enrichment_results-Unnamed_957
Caption: of the adjusted p-value of each term. See also Figure 8—source data 1 and **Figure 8—source data 2**  Enrichment results of the genes in the consensus module (colored ‘turquoise’)

Genes (219): GNA11, BICDL2, PPP1R37, CLCN4, ACOT8, PPM1H, RPUSD2, CBX8, PHLDB3, DDRGK1, SPIRE2, ANKRD24, MAPT, TBC1D24, CDK5R1, XK, GPHN, SPIN3, SPRING1, CDIN1, POLE, MSL1, HDX, LTK, FBXO22, PKNOX1, EARS2, LARGE1, PLEKHD1, TIAM1, TIPE1, CDC50B, NPTXR, RERG, CEP170B, HDHD2, FSCN2, CENPV, ELL, ST8SIA5, MYPOP, HCCS, VWCE, CYGB, ATXN7L3B, TMEM121B, STT3A, DGAT2, FLRT2, HAPLN4, SHFL, TTC19, CBARP, REM2, CCDC188, GCHFR, ARHGDIA, CTIF, ZNF668, SLC37A1, YWHAB, FBXO27, LMAN1L, HS3ST3B1, PLPPR2, ZNF562, PCDH20, PSMD12, ZNF324B, TOP1, CD276, ZNF597, TASP1, LRTM2, MAPK3, LIN7A, ZNF473, HEXIM1, RNF26, PCCA, SMG8, PTHLH, TPSB2, LRRC57, NPIPA9, ARK2N, RAB3A, GAREM1, PTCHD1, YJEFN3, ZNF287, ARHGEF9, ZNF331, GIT1, DRG1, TOX4, DEF8, RIC8B, NRSN2, WDR44, FBXL20, GPI, DCAF12L2, TMEM106C, CIAPIN1, TCF25, SGSM2, RAI2, AMER1, PTPRS, CORO2B, FAM117A, MAGEE2, TTPAL, INSL3, KRT17, CRIP2, IGFBP6, VAC14, CBX5, ZFR2, NOP56, NOG, TSHZ3, RASD2, MFSD12, HROB, SYNGR1, GGN, CELF4, RNPS1, BICDL1, PALM, LHB, SMIM10L2B, DGCR2, ZSCAN18, ECSIT, GGT7, PSPN, TIMM29, NLGN4X, LRRC36, CREB3L3, SEPTIN6, ALG8, CCDC47, FAAH2, PIK3R2, VRK1, ATP6V0D1, LIG3, RASL10A, TSHZ2, B3GNT4, RAD51, ZNF335, MBTPS2, ZNF521, GABPB1, AMIGO2, FAM156A, RND1, BCL2L10, CDH2, CKMT1B, SIAH3, MEI1, INO80C, STXBP6, NKPD1, KCTD17, ACSL4, ACOT4, INSM2, PITPNB, SBK1, GRIK5, SCAMP5, ATL1, PKD1, PKNOX2, MAP7D2, VPREB3, CHAF1B, RBM12, NALCN, TDRD12, GRIPAP1, DNAAF9, DTWD1, TMEM191C, TMEM74B, QTGAL, NELL1, CDC25B, KATNB1, CFAP410, TAB3, IL34, SPPL3, ZBTB25, MTMR4, UNC119B, NACC1, ESRRB, SORD, ZBTB7A, SERINC3, RETREG3, CRABP1, LSM12, CLEC16A, ALDOC, TJP3, SNAP25, SIRT4, MAP1LC3A, GDE1
Column: elife-70779-fig8-data2.xlsx-Raw_enrichment_results-Unnamed_958
Caption: of the adjusted p-value of each term. See also Figure 8—source data 1 and **Figure 8—source data 2**  Enrichment results of the genes in the consensus module (colored ‘turquoise’)

Genes (216): ZNF329, GDPD1, ATP6V0C, MEIS2, CLTCL1, MGAT3, SAFB, WNT11, MNT, FBXO22, WFDC2, GH1, RNFT2, EIF1AX, MC1R, PDE4C, KPNA2, JMJD6, IRF2BPL, PTPRS, AP5S1, ZXDB, GSS, GPATCH1, NEUROD2, DPY19L2, HEXIM2, KREMEN1, HYLS1, SHD, MOCOS, SETBP1, HAUS2, CTCF, TCF25, ZSWIM3, ADORA2A, DOK5, UBE2L3, CENPV, MAFG, ZCCHC12, ZNF213, WDR4, RAD51, DNAAF9, SCML2, PIP5K1C, SERINC3, LRFN1, NKPD1, PTPRT, TMEM106C, FKBP11, TAF4B, USP35, URB1, SHROOM2, NOVA2, ZNF14, CKMT1A, KLHL10, ARK2C, ARHGDIA, GGT7, HTR2A, MTHFD1, LRRC10B, VPS33A, IFT38, FGF14, SMARCA1, ELAVL3, AP1B1, COL2A1, EIF4ENIF1, ZNF324, ANKRD27, PHF20, PIN1, NIN, ATRN, RALGAPA1, AMER1, ISM1, AHNAK2, THUMPD1, UBE2I, DEDD2, CORO6, GALC, RMI2, USP2, RUNDC3A, GDE1, PPFIA2, BLOC1S3, PPM1E, REX1BD, EFNA2, CPLX3, AKAP1, EIF2S1, UPF3B, LIN7B, MSL3, CACNA1C, CHP1, PVALB, NOVA1, HSD11B2, FHL1, RAB3A, AKAP5, CBX4, CCDC144A, NDUFAF5, NALCN, LRRC37A2, CREB3L3, RAB26, KCNC3, TTLL1, MAGEE1, MATK, ADCYAP1, IER2, ELFN2, PJA1, FKBP1A, RAD51D, RPAP1, TRIB3, CCDC91, ABCA3, PDE1B, PLPPR3, ICAM5, SLC27A2, DUOX2, TFE3, TM6SF2, PRSS36, ANKRD24, TEDC1, WIPF2, PEAK1, PIK3R2, CBX6, FAM222B, RASD2, G6PC3, ASXL3, ZNF286A, SPPL3, RYR1, CELF5, SLC12A5, ZNF410, HDHD2, BCL11B, DMXL2, RTN4R, C12orf43, GCHFR, STT3A, GNB5, ABTB3, SULT1A2, TUBG1, NPIPA7, TSPYL2, ZNF711, LANCL3, SIM2, TUBA8, GATC, PDCD2L, NMRK2, KLHL1, POLR2C, SPIN2B, ZNF287, PKIG, ITGA3, PTCHD1, ZNF48, PGAM5, RAB35, INSYN1, ARF3, CCDC177, SLC25A23, DYM, ZNF575, KCNC2, CALB2, MYG1, RBM23, CHRNA5, U2AF1, SMARCA4, USB1, B4GALT6, TRPM2, FRMPD4, EIF2S3, ANO5, ZNF441, ASIC2, HTR2C, TSPAN7, PTPRA, MYADM, PTPRO, UBFD1
Column: elife-70779-fig8-data2.xlsx-Raw_enrichment_results-Unnamed_959
Caption: of the adjusted p-value of each term. See also Figure 8—source data 1 and **Figure 8—source data 2**  Enrichment results of the genes in the consensus module (colored ‘turquoise’)

Genes (220): SLC8A3, FANCF, TASP1, CIPC, LRP3, DCTN5, PDK3, CASK, COCH, PDE4C, NARS2, ARSG, UPB1, FLOT2, SLX4, AZU1, HLCS, XRCC1, TMTC1, DENR, SIRPB1, FGF14, PRKCG, ZFR2, MAFG, BAIAP3, PANK2, CYP46A1, ZGLP1, MATK, SAMD14, SYT7, CALCOCO1, SPATA7, FRMPD4, NIPA2, SNN, GSS, KICS2, TBC1D16, PLD6, LIPG, BRMS1L, ZXDB, MED9, GABPB1, ERVK3-1, ITPKA, OR1F1, GLCE, MMP15, PCSK2, NF1, CSNK2A1, GNRH2, SUCLA2, EEF2, FZR1, WDR76, CTCF, LYSMD2, GCHFR, GATC, RGS9, SSBP4, TNFSF9, YJEFN3, XK, LPIN2, CCDC120, ARG2, ZNF689, TEX30, ULK3, ATRX, RBFOX2, PHLPP2, DLGAP4, SUMO3, NUDT14, DGCR6, WNT10B, PRMT5, CDH22, HSD11B1L, CCNF, NIPSNAP1, ZBTB25, PDXP, PRDM4, CABP1, GAREM1, ACOT8, TDRD12, FHOD3, GVQW3, RS1, TRIM72, SLC7A8, PSMD3, ZNF93, SLC6A15, AR, PGRMC1, RHOXF1, ARL17A, EIF2S3, HYLS1, FKBP4, CARMIL2, IL13RA2, RAP1GAP2, ASB12, VPS39, PDZD9, RASL10A, BLOC1S3, STOML1, TMEM266, RHOV, ZNF653, FAM161B, CACNA1I, NOL4, BECN1, MC1R, CTIF, TMEM132E, ADISSP, TMEM59L, NALF2, ABHD12B, ANKRD24, LDOC1, DNAJC28, HDAC5, KCNK15, ARK2N, FMNL1, TINCR, FAM171A2, SRSF6, HRK, RRP1B, REXO5, SPC24, ARHGAP36, YPEL1, PFKM, LRRC4B, CAMKK2, CASKIN1, ZBTB45, LINGO1, NOTUM, CNKSR2, THY1, EIF3C, FAM209B, POLR1G, NPIPA9, DDX25, KCTD17, HNRNPL, HCCS, SHF, MGAT5B, SPAG4, PPP1R1A, FSD1, NLE1, ARF3, DACH1, PSMD7, SELENOV, SCARF2, CALM3, TRAPPC2, MYO5B, COL2A1, DBNDD1, ST8SIA5, TRIM37, RIMS4, MYO5A, RAB3A, CBX7, CHM, CACNA1A, CCDC144A, GNB1L, KRT23, DEPDC5, ACLY, EPX, DOK4, ANGPTL6, ZNF69, TMEM62, CAPS2, TCP10L, PLEKHA5, CHRNA3, SHD, PKNOX1, ANKLE2, GSK3A, SPRED1, KCTD1, MCAT, CTSA, PDPK1, YPEL2, ZNF181, PLK5, FGD1, C12orf43, C19orf73, TUBB3, SPTB
Column: elife-70779-fig8-data2.xlsx-Raw_enrichment_results-Unnamed_960
Caption: of the adjusted p-value of each term. See also Figure 8—source data 1 and **Figure 8—source data 2**  Enrichment results of the genes in the consensus module (colored ‘turquoise’)

Genes (219): EML1, ZSWIM3, PDHA1, NAP1L3, PPFIA3, SVIP, TRIM69, ZCCHC3, HAP1, PARD6A, SIRPA, ZNF843, YWHAB, ZG16B, ZNF626, XK, ZNF878, GRIK4, CMAS, CDON, DHRS13, TXNDC11, MEIOC, KLHL22, PIP5K1C, ASB8, MTMR4, ZFR2, ZNF821, ARPP19, MPND, PTGES3L, CACNG4, DOC2B, DACT3, EFNB2, DDX25, DLGAP4, RASGRF1, SHD, ZSWIM4, KIF23, DYNLT3, NDRG3, AKAP5, ISLR2, SSBP4, OSBPL8, NOTUM, MED6, MPHOSPH8, RAE1, ZNF30, SLC12A5, RAB3D, DMXL2, TOX2, CACNG7, PRPS2, TEDC2, SLITRK4, CCNDBP1, STRN3, SMG8, TRAP1, TP53RK, UBOX5, ZNF106, CFAP119, IDH3A, FLCN, MARK4, DDN, CDK16, SSTR2, DYRK1B, FDX2, MYO5B, TMPRSS6, STK26, ZBTB7A, ICAM5, SGSH, AFG2B, AKAIN1, NONO, SYNGR1, COQ6, RAC3, CAPN5, RAB15, PPP1R9B, UBXN6, REXO1, TMEM255A, RTL10, PEAK1, TMOD2, GNG2, SGSM1, XPOT, MLST8, ITFG2, PLD6, ZDHHC22, KLHL34, MZT1, CAMKK2, AP2B1, GLG1, GPATCH1, YWHAH, HROB, TSPAN7, PFKM, KLHL26, GPI, CDH24, RAI1, LTK, MSL3, ARHGEF9, RHOV, TEX30, FBXW8, CBX5, RPS6KA6, FOSB, MCOLN1, VPS18, ZC4H2, SSTR1, BOLA2, ZNF263, ADARB1, MAPRE2, NF2, WSCD2, KLHL13, WDR45, AP1S2, BTBD6, CELF4, GCAT, LRRC37B, NSF, SYNJ1, KATNB1, FSD1, PRR19, TUBGCP5, RNF34, DGCR2, IRGQ, CILP2, CACNG2, P2RX5, WNT10B, EEF2K, MSL1, ESYT1, TK1, PPP1R3E, NMRK2, MMP24OS, TENM4, CDC25B, UNKL, SEPTIN6, RNF24, SAFB, MAP3K14, ECSIT, NTS, MBD1, CAPRIN2, CHP2, CABP1, MAPK1, ADSL, LONP1, TUBB3, GATD3, ZNF830, CCDC62, SRXN1, AP1B1, ASXL3, PDE4C, ZNF132, UNC119B, CDH2, R3HDM4, NDUFAF5, DHX40, SAMM50, GART, CFAP20, RINL, BFSP1, DYM, DAGLA, KCNH4, RASGRP1, TTC8, RDH11, NUDT15, PDK3, HDHD2, FAM219B, DYRK1A, LDAF1, PJA1, U2AF1, MAGED2, ELL, KLK10, CARMIL2, ARK2C
Column: elife-70779-fig8-data2.xlsx-Raw_enrichment_results-Unnamed_961
Caption: of the adjusted p-value of each term. See also Figure 8—source data 1 and **Figure 8—source data 2**  Enrichment results of the genes in the consensus module (colored ‘turquoise’)

Genes (216): CRYM, PGS1, ZNF335, CCDC34, ACLY, GPC3, DEF8, RPH3AL, PAK1, PVALB, KITLG, SLC7A8, RRP1B, POLR3F, PSMC4, RHOT1, ZC3H7A, SLC5A3, SPTB, SLC22A17, RHEBL1, CHAC1, VPS18, STRN4, USP11, NOL4, NALF2, NALF1, GRIA3, GDE1, IDS, PDYN, CYP1A1, FBXL19, CSNK2A2, FSD1, DYNLT3, FXYD7, SULF2, TOM1L2, FBXO27, SCAF1, ELL, PI4KA, CSNK1G2, CSTF2, MED9, ABCB9, REX1BD, KISS1R, COASY, PARVB, NNAT, TJP3, TSPAN7, WDR44, CDH22, NEFH, LYPD5, FLYWCH1, TMEM145, MLLT1, EPB41L3, TESC, ADRA1D, TBC1D30, CACNG8, SEZ6, DNAJA4, SPPL2C, PLPPR2, XYLT2, ERCC2, CRIP2, GGNBP2, HDX, FSIP1, ZNF93, FAM110A, RAB22A, GID4, CAMSAP3, ADCY9, RPP25, SEC23A, SPPL3, LRP3, EFNB2, VSIG10L, GFOD2, HSD11B1L, TXNDC16, MGAT3, SEMA6B, SORD, LIG3, ZNF66, ST8SIA5, LIN52, MBD1, ZBTB7A, COG1, MMP24, CLTC, ZNF563, SKA1, ZNF441, CDON, PARD6A, UBXN6, INO80C, PRKCB, PGP, ANKRD24, FLCN, FASTKD5, SART3, SYTL5, CTIF, PDE1B, RBBP7, ZNF324B, SH3KBP1, LRRC57, RPUSD4, PPM1F, DEGS2, AP4S1, NRIP2, FNDC3A, SLC9A7, UNC119B, CLTCL1, PSMD7, SULT1A4, TMEM63C, ADAM11, PSMD12, DDN, ST8SIA1, LIPG, RPAP1, PPM1E, IFNAR1, TRO, TMUB2, RNF41, DUS1L, PDE4A, CLCN7, MYZAP, POLR3E, TIGD7, NDRG3, PTCHD1, AMER1, ANKRD54, FEN1, DENND5B, PALM3, LRRC49, PRDM15, NDN, CCDC184, AP5S1, TBC1D24, SETBP1, PSPC1, RUNDC1, MAGIX, ANKRD42, FRMPD4, UPF3B, RAC3, TUBGCP4, SERINC3, GDPD1, ZNRF1, MACROD2, RDH12, RNF34, RPRML, SLC5A2, AIRE, ASB8, SSTR3, DBNDD1, OPA3, SLC26A11, CAMKK1, LEO1, PCBP3, TOMM34, RAPGEFL1, NAV3, GPHN, KDM2B, TBCEL, FAM133A, CABP7, KLF5, SEZ6L, DUT, ARVCF, RFPL2, NRSN2, TTC9, ANKRD34C, LYSMD2, B4GALT6, CRTC1, IDH3A, USB1, AP1S2, PSMC1, SLC25A17
Column: elife-70779-fig8-data2.xlsx-Raw_enrichment_results-Unnamed_962
Caption: of the adjusted p-value of each term. See also Figure 8—source data 1 and **Figure 8—source data 2**  Enrichment results of the genes in the consensus module (colored ‘turquoise’)

Genes (218): SC5D, PJA1, SRPRA, FKRP, LMAN1L, PRKACA, INCENP, UCHL3, KDM2B, RHNO1, RUNDC3A, UPK1A, CHP1, GPR137C, AQP11, DSN1, HSFX1, LRRC37A, GID4, DCC, GIT1, MAGEH1, DLG3, ATP6V0C, CDR2, PHLDB3, NPIPB12, MAPK8IP3, PANK2, AP1S2, ST13, EFTUD2, MAPK6, METTL15, SKA3, GLG1, GINS3, SYAP1, PSMD11, RORA, TP53BP1, CORO7, FSD1, KANSL2, ENDOV, PPP2R1A, RETREG3, TMEM200C, KCTD17, DOC2B, SCAMP5, TSPAN7, VPS39, WIPF2, ZFP1, FASN, ZNF711, USP11, ZNF878, SYT1, DNAJA4, REPS2, RSL1D1, HAUS2, TFF3, MAP3K9, SYN1, SLC24A3, NOVA2, POLR2E, KPNB1, SLC39A6, MPND, RNF215, RAD51D, COPS2, YPEL2, ZNF385C, ARK2C, GATD3, TMEM74B, CDADC1, ELAVL3, EEF2K, SYN3, THOC5, MBOAT7, POLR1G, MATK, XIAP, CSNK2A1, RHEBL1, ZNF324, ZNF174, GPI, RUSF1, TIMM50, RTL6, BEGAIN, LYLDT1, TECTA, TRMT2B, CTIF, ATP6AP2, SPPL3, MMP15, GSG1L, REX1BD, PRMT1, PIGT, SYS1, CCDC184, MYO5B, PRR36, ELFN2, KCNE2, RNPS1, CDKN2D, THAP10, HPRT1, CACNA1G, TP53RK, SUGP2, NOP56, C2CD5, STX1B, PPP1R3E, VAT1, UQCC1, ZNF222, TUBA1B, CRABP1, MAP3K10, TRIM37, MED9, THUMPD1, TRAPPC6B, SYNDIG1L, TTC7B, EIF3L, RHOXF1, SNURF, EIF2S1, WIF1, SEMA6B, CORO1C, NALF1, LONP1, TIPE1, AMN1, DUOX2, GFOD2, SLC25A41, TMEM59L, ZNF74, MAP7D2, ACTN1, ZNF280B, RNF41, NGB, DLG2, PCSK2, AP1G2, MRM1, ATP2A3, ZNF66, C12orf43, SHD, THAP11, KPNA2, RHOF, ASPHD2, ATP2B1, RAB15, SEPTIN5, KIRREL2, TIMP2, TTI1, LIPG, SERPIND1, PDK3, ZNF430, LIG4, MIEF1, KREMEN2, PKIG, PTRH2, VAPB, MAPRE2, ANKRD52, RAB37, DUS1L, AKAP6, PRNP, AP3D1, RPUSD4, CFAP410, DNAAF9, GAREM1, COL6A1, DHPS, DNAJC28, SKA1, SLC12A5, VPS53, KCNB1, DRG2, TEDC1, ANKRD24, TMOD2, TMED3, CACNA1F, EIF2AK4, DIAPH2, RAI1, PGRMC1, PITPNM2, FBXO21
Column: elife-70779-fig8-data2.xlsx-Raw_enrichment_results-Unnamed_963
Caption: of the adjusted p-value of each term. See also Figure 8—source data 1 and **Figure 8—source data 2**  Enrichment results of the genes in the consensus module (colored ‘turquoise’)

Genes (218): ARSG, TMEM59L, ZMYM3, FBXO22, KCTD14, NPTX1, SHD, SLC23A2, CHRNA5, MTRFR, CAMKK2, CS, TBKBP1, INO80C, GABRB3, NR2E3, THAP11, DLK1, CARM1, SNAP29, CANT1, DBNDD1, GEMIN4, ATRN, ZNF430, ACACA, CPLX3, MAMLD1, CASK, ELK1, RANGAP1, CHAF1B, TMEM255A, ZNF563, TSPAN9, PTPRM, DYM, ARMC6, PROSER3, SEC14L4, ZNF106, LYLDT1, OTOGL, ZCCHC3, CPT1C, NOS1, DTWD1, ZNF610, ANKRD52, MINAR1, AP1G2, GSPT1, LEO1, FAHD1, DNAJA3, PDPK1, RHOF, SC5D, FSD1, SAFB, TIPE1, LANCL3, FXYD7, BUB1B, PTGIS, TPM1, UBXN6, SRPRA, ADGRL1, SLC25A17, ZNF41, CFAP20, IFT38, LMO7, ZNF668, RASD2, ACTR5, EDN3, POLR3E, JPT1, SORL1, ZNRF1, KLHL26, GNPNAT1, SULF2, REXO5, CDK5R1, CACNB3, TNPO2, ZFR2, GID4, NAP1L3, MBD1, NAA20, MPND, MYO15A, NKRF, TMEM35A, ZNF714, FOXRED1, SRC, REPS2, GALNT16, APPBP2, ADRA1D, SLC25A23, DCAF12L2, ARL4D, LIG4, LIAT1, ST8SIA5, TMED8, GART, GPHN, HS3ST2, TMEM62, AIRE, SYTL2, KANSL2, GOT2, NIPSNAP1, TUBG1, RGS6, RSPH14, SLX9, FBXO33, ALKBH5, SSTR3, INSM2, BCAT1, MLLT1, FAM171A2, TTC9B, ADAT1, INTS5, PPP1R3F, NHS, GDPD1, MOCOS, RASL10B, KLHL22, KRABD5, MN1, NSF, NUP50, GNB1L, FOSB, PTPRA, FKBP1A, CBARP, LILRB5, BCL7A, ZNF546, TIMM8A, KCNA4, ZNF223, PRPH, MYO5B, ANKRD54, KRABD4, CRABP1, WFDC2, KCNK15, IRS2, PIGT, SVOP, RPS6KA5, NIPA2, NMT1, TOM1L2, CARMIL3, SLC16A8, JSRP1, C12orf43, RBBP9, KCNH4, SRXN1, SLC37A1, SMIM10L2B, ZNF829, TUBA1B, CA10, NPAS1, KPNA3, UBE2G1, RTF1, FTCD, NOL4, AFG2B, ZNF653, NUDT4, CDC6, TGFBR3L, MAZ, CDH22, DCC, USP51, PPP5C, EIF1AX, PKMYT1, RBM12, DDX28, MAP1A, ZNF575, CSNK1D, TMEM229B, DHX40, SLC22A17, FGF9, FASN, BICD1, SBK1, MBD2, KCNMB4, SLC6A4, BCL2L10, ABCA3, LTBP2
Column: elife-70779-fig8-data2.xlsx-Raw_enrichment_results-Unnamed_964
Caption: of the adjusted p-value of each term. See also Figure 8—source data 1 and **Figure 8—source data 2**  Enrichment results of the genes in the consensus module (colored ‘turquoise’)

Genes (218): NF1, ELFN2, ZNF714, CHRNA5, ARMCX2, USP27X, THRSP, WNT3, TMPRSS9, B3GNT4, DCAF4, ZNF630, SHISA9, GGA3, AKAP8, RBFOX3, CRK, LONP1, CHRNA3, HLF, SKA1, SPATS2, SNAPC2, YJEFN3, PRPH, FLYWCH1, GNB5, ADAM11, VAT1L, ARMCX3, SIRAL2, GABRA5, SEZ6L2, B4GALT5, ACYP1, ZNF267, UBQLN2, PPP1R16B, ZNF473, CDH8, P2RX6, HDHD2, KSR2, JPH4, YPEL2, SEPTIN6, RAB12, SLC27A2, TP53RK, TIRAP, RTL10, WIZ, RND1, SLC39A6, TUBG2, BOLA2, MBD2, ASIC2, CSNK2A2, ZNF528, NHS, ECSIT, OPA3, SENP8, STK35, CA12, KIRREL2, MYCBP2, SBNO1, RNF34, GGNBP2, FOXRED2, ULK3, TUBB4A, CDR2, HIPK4, GEMIN4, ACBD4, FBXW9, PCNT, TRIB3, FAM133A, ARG2, RALGAPA1, ZNF780A, PTPRR, CEMIP, TADA2A, UBXN6, ZNF493, SLC24A3, SLX4, BCAS3, SORL1, PVALEF, ZNF585A, FOXK2, CCNDBP1, TVP23B, TMEM184B, NEDD4L, MEIOB, PIGT, CFAP410, SSTR2, DCAF11, CAMKK2, LRRC57, RTBDN, LIN7A, UBASH3B, KRAS, PRRG3, IRS2, KRT222, LBHD1, PITPNB, SMARCA1, USP31, CABP7, ZFP1, PNMA8C, MIEF2, PRSS8, MRPL42, TMEM229B, RTL5, DNAAF9, PI4KA, KANSL2, CACNB3, DRG2, BCR, DCC, BCL2L10, FTSJ1, DUSP3, CCNF, ACOT8, ME3, DLEU7, BLCAP, CS, SAMD15, CDS2, DNM1L, BCL7A, DISP2, CNKSR2, LDAF1, ALG8, XK, PARP11, RANGAP1, ATCAY, EDC4, NHSL2, ITPKA, MPND, KCNB1, ARL14EP, GRIA3, HSD11B1L, KRABD4, WFDC2, PCBP3, CLTC, RTL1, SLC30A4, AP1G2, LIPG, PRNP, TINCR, FHOD3, TMEM266, CRTC1, MIP, MAPRE2, TUBGCP5, SPNS2, DOC2B, CDC25B, YIPF2, FOXRED1, INSM1, DOP1B, ZNF235, PHF20, RETREG3, XRCC1, PPIP5K1, SIM2, LSM14B, UBE3B, SACS, DESI1, ESRP2, EIF3L, LRFN5, SMIM10L2A, SLC39A9, NLRP2, ARHGEF7, RAI2, BMP4, SLC35E4, SCRT2, UPK1A, CDIP1, EFNA2, MRPL10, GPR68, CLDN6, BBC3, PSPN, CSNK1D, PKNOX1, KLHL26
Column: elife-70779-fig8-data2.xlsx-Raw_enrichment_results-Unnamed_965
Caption: of the adjusted p-value of each term. See also Figure 8—source data 1 and **Figure 8—source data 2**  Enrichment results of the genes in the consensus module (colored ‘turquoise’)

Genes (219): DIRAS1, ARG2, CPAP, ZSWIM3, TLNRD1, ALG8, LRRN4CL, SUGP2, RAB27B, SLC43A2, GNB5, GABRQ, RALBP1, GP6, SAFB, CKMT1B, ZC3H7B, TM7SF3, GTSE1, CDKL5, HEXIM1, SLX9, LTK, CCND2, ALKBH5, CACNB3, PDXP, MC4R, JPH4, SS18L1, COG1, CELF4, CENPN, CHRNA3, CCDC157, MPPED2, PPFIA2, ZFYVE1, OCRL, BEAN1, MIP, VAT1L, TMEM191C, HAUS2, KCNB1, FANCM, U2AF1, CITED1, MGRN1, CTIF, SREBF2, MLLT1, EFTUD2, ESRRB, XBP1, NUDT10, TMEM132E, DRICH1, CCDC177, TTC9B, INO80C, SCRT2, USP35, CRTAM, XIAP, PROSER3, KCNH3, GRB2, SYNGR3, TMSB15A, RAB40B, GABRG3, FTCD, GABPB1, TEX29, MAST1, MPP3, HAP1, GLS2, SLC25A23, DHRS11, SLC9A7, RHOT1, ZNF875, SLC16A8, ZNF208, MYBBP1A, UBXN6, ZBTB7A, ARVCF, B3GNT4, PEAK1, CDKN3, GINS3, KDM2B, PNMA8A, HSP90AA1, SNAP29, HLCS, LIAT1, FOXK2, CNTNAP1, TUBG1, HS3ST2, NNAT, YARS2, MYO5B, VPS33A, SEMA6B, FKBP11, CSTF2, RNF34, OBI1, CHAF1B, RPAP1, AP5S1, AHSA1, TVP23B, ZNF213, FAM110A, RDH11, ARHGEF7, TNPO2, TIMM22, SP6, OSBP2, TRMT6, SLC25A42, MMD, DDX28, RFC5, RND1, NAA20, ZNF233, MEIS3, LONP1, MYO5A, SACK1G, B4GALT5, QPCTL, NTN4, MAGEL2, FAABTP, PORCN, DDX55, UBASH3B, ZNF441, KPNB1, APC2, CRYM, LRFN3, CA4, TIRAP, SLC23A2, WIZ, TRAP1, FAM219B, EARS2, CRTC1, ZSCAN29, KCNN4, GRM5, PTPRT, IPO4, SCML2, CBX4, RTL5, SULT1A4, SOCS7, ZXDB, TIMM29, DYNLT3, DHRS2, CCDC88C, ZNF493, METTL2A, RNASEH2B, MOCOS, TP53TG3D, MBD2, KCNJ4, TIPE1, KREMEN2, KNSTRN, SPATS2, UPF3B, TEDC2, IL17RA, PARP6, KCTD13, PTPRA, LDOC1, KLHL34, HERC1, CACNG2, TRIM72, ZNF534, AP1M1, FSCN2, SYNDIG1, CTXN1, SPTBN4, MRTFB, GIT2, DHX40, SPATA2, FTSJ1, SLC7A6, BRMS1L, ADISSP, RASGRF1, MCOLN1, TBC1D25, CILP2, KIRREL3, CTXN2, EPB41L1, ACOT8, KCNC3
Column: elife-70779-fig8-data2.xlsx-Raw_enrichment_results-Unnamed_966
Caption: of the adjusted p-value of each term. See also Figure 8—source data 1 and **Figure 8—source data 2**  Enrichment results of the genes in the consensus module (colored ‘turquoise’)

Paper: PMC9005191 (part 89 of 167)
